Paper: PMC9028687
Source: Rummagene, which extracts columns of genes from supplementary tables. Genes are given as human symbols even where the study used another organism, and not in the table's order.

Column: jad-86-jad215055-s005.xlsx-Sheet1-Supplementary_Table_4_Top_AD-associated_loci_and_SNPs_across_populations
Caption: associations”, effect size and allele frequency on all these 91 loci are available in **Supplementary Table 4**  Supplementary Table 4  Click here for additional data file
Genes (90): GATA3, EPHA1, RDH13, MSX2, SLC4A1AP, MEF2C, COBL, TREM2, ADAMTS1, EFCAB14, ENOX1, PICALM, TMPRSS15, HLA-DQA1, OARD1, ZC3H3, TNFAIP3, MARK4, CDH9, KAZN, IGLON5, POLN, CCDC83, LTBP2, SLC10A2, CYP27C1, ZCWPW1, BCL3, SORL1, ACE, SPI1, PROX1, CASS4, TAS2R60, CYB561, TBX3, CNTNAP2, EED, INPP5D, SLC24A4, ABCA7, MTHFD1L, CD33, CEACAM16, PALM2AKAP2, ADAM10, NECTIN2, CDC42SE2, RAD51AP2, BCKDK, GRIN3B, FST, CACNA2D3, HLA-DRB1, CELF1, NDUFAF6, TMTC1, BCAM, HID1, HAS2, BIN1, GRIA4, PGM2L1, HBEGF, IQCK, ARID5B, TRIP4, WWOX, CLU, CR1, MS4A6A, SPPL2A, NYAP1, ECHDC3, FERMT2, DSG2, AKAP6, ADAMTS20, GPR141, STK24, RNF6, CLDN18, PTK2B, MS4A4A, FBXL7, ARL17B, CD2AP, ARHGAP45, RIN3, TSPOAP1
